Paper: PMC5088708
Gene lists read by software from the paper's tables and supplementary files (Rummagene). Names were converted to human gene symbols, whatever the organism studied; row order is not kept.

Column: v1.xml-Table_3-Biomarker
Genes (13): CCL11 CCL13 CCL17 CCL2 CCL4 CRP CXCL10 CXCL13 CXCL8 IL10 IL2 IL6 TNFSF13B
